Paper: PMC11847145
Gene lists read by software from the paper's tables and supplementary files (Rummagene). Names were converted to human gene symbols, whatever the organism studied; row order is not kept.

Column: mmc2.xlsx-Table_2-Supplementary_Table_2_List_of_mitochondrial_RNA_modifcation_genes
Genes (35): CDK5RAP1, DUS2, GTPBP3, METTL15, METTL2A, METTL2B, METTL6, METTL8, MRM1, MRM2, MRM3, MTO1, NSUN2, NSUN3, NSUN4, OSGEPL1, PUS1, QTRT1, QTRT2, RPUSD1, RPUSD3, RPUSD4, TFB1M, TRIT1, TRMT1, TRMT10C, TRMT11, TRMT112, TRMT2B, TRMT5, TRMT6, TRMT61A, TRMT61B, TRUB2, YRDC

Column: mmc2.xlsx-Table_5-Unnamed_2
Genes (514): ABCC2, ABHD16A, ACAP1, ACOT7, ACSL3, ACTA1, ACTG1, ADA, ADAM10, ADM, ADM2, ADRB1, ADRB2, AFDN, AGER, AGMAT, AGPS, AKAP12, ALDH2, ALDOA, ALG3, ALOX12B, ALOX15, ALYREF, ANGPTL4, AQP3, AQP7, ARF6, ARHGEF6, ARRB1, ASPM, ATF4, ATG5, ATP8A2, AURKA, AZGP1, B3GNT3, BAK1, BARX2, BCAR3, BEX5, BHLHA15, BIRC3, BIRC5, BMAL1, BMAL2, BMP5, BTG2, BTK, C1QBP, C1QTNF6, C1QTNF9, C5AR1, C6, C6orf62, C7, CA9, CAPG, CASP1, CASP6, CASP9, CASZ1, CAT, CAV1, CBFA2T3, CCDC85B, CCL20, CCL26, CCNA2, CCNB2, CCR2, CD160, CD19, CD1D, CD200R1, CD276, CD28, CD3D, CD40LG, CD5, CD69, CD70, CD74, CD79A, CD79B, CDC25C, CDCA8, CDH2, CDH4, CDK1, CDK5R1, CDKN1A, CFTR, CHAC1, CHIT1, CHMP2A, CHMP6, CHRDL1, CHST15, CIITA, CISD1, CLEC7A, CLIC6, CNGA3, COA6, COL1A1, COQ8A, COX14, COX6B2, CPAMD8, CPS1, CR2, CRYL1, CSF2RB, CTSL, CX3CL1, CX3CR1, CXCL17, CXCL2, CYCS, CYP24A1, CYP4B1, DARS2, DCBLD2, DCN, DDIT4, DEFB1, DEPDC7, DKK1, DLGAP5, DMAP1, DNAH12, DNAI2, DNER, DOCK4, DOP1A, DPP4, DRAM1, DUOX1, DVL3, DYNC1I2, ECT2, EDA2R, EDN3, EEF1A1, EFNB2, EIF2S1, ELF4, ELOVL7, EMC2, ENTPD2, ENY2, EPC1, EPGN, EPHX1, EREG, ETHE1, EXO1, FADD, FADS3, FANCD2, FBN2, FERMT1, FGF11, FGF2, FHL2, FLT1, FLT3, FOSL1, FSCN1, FSIP2, FURIN, FYN, GADD45A, GALNT13, GALR2, GAPDH, GBP1, GCLC, GCSAML, GDF10, GFM1, GFRA1, GIP, GJB3, GJC1, GLS2, GNAI3, GNMT, GNPNAT1, GOLM1, GPC3, GPX2, GPX3, GREM1, GUCA2A, H2AX, H2BC9, HAVCR1, HCFC2, HEMGN, HERPUD1, HGF, HLA-DOB, HLA-DQA2, HLF, HMGA1, HMGA2, HMGB1, HMMR, HMOX1, HNRNPA2B1, HNRNPC, HOXC8, HSP90AA1, HSPD1, HTR1B, HTR3A, IDH1, IFNAR2, IGF2BP1, IGF2BP2, IGF2BP3, IGFBP1, IGFBP3, IL11, IL17RA, IL1A, IL1R2, IL20RB, IL22RA1, IL32, IL33, IL5RA, IL6ST, IL7R, INHA, INPP5J, INSL4, IRF1, IRS1, IRX2, ISCU, ITGA5, ITGA6, ITGA8, ITGAL, ITGB1, ITGB4, ITPR1, KCNQ3, KIF15, KIF20A, KIF2C, KIF4A, KLF10, KLK11, KLK6, KRAS, KRT18, KRT6A, KRT8, KRT81, KYNU, LAMB1, LAMB3, LAMP3, LARGE2, LATS2, LCN1, LDHA, LGR4, LGR5, LIFR, LIMS2, LMO3, LOX, LOXL2, LRIG1, LTA, MACROH2A2, MAL, MAP1LC3C, MAP3K8, MAPT, MCOLN2, MED6, MEP1A, METTL3, MFAP4, MFNG, MIF, MKI67, MMP12, MMP14, MOV10, MRPL3, MRPL44, MS4A1, MS4A15, MS4A7, MSX1, MT2A, MTDH, MXD1, MYBL2, MYBPH, NAALADL2, NAPSA, NBN, NCKAP5, NCOA4, NDUFS2, NELL2, NFE2, NGEF, NHLRC2, NLRC4, NLRP1, NLRP2, NLRP5, NLRP7, NMI, NMUR1, NOD1, NOS1, NOX1, NR2F2, NR4A2, NRAS, NRG2, NSDHL, NSUN4, NT5E, NUSAP1, PABPC1, PAK1, PANX1, PARP1, PARP15, PCDH7, PCSK9, PDX1, PEBP1, PEBP4, PFKP, PGD, PGLYRP1, PHC2, PHKG2, PHLDA2, PIK3CB, PIK3CG, PIK3R5, PIM2, PKP2, PLAT, PLAUR, PLCG1, PLEK2, PLIN3, PLIN5, PLK1, PLK2, PLK3, PLOD2, PMAIP1, PMEPA1, POSTN, PPARG, PPIA, PPP1R13B, PRDX6, PRKDC, PRLR, PRSS3, PSAT1, PSEN1, PSG1, PSMD14, PTCH1, PTGES, PTK2B, PTPN6, PTPRC, PTPRE, PTPRO, PTTG1, PVR, PYGB, QRFP, RAC1, RCOR1, RELA, RELB, RFXAP, RHCG, RHOQ, RIPK2, RNF144B, ROBO3, RRAS, RRM2, RRM2B, RUBCNL, S100P, S1PR1, SACK1A, SCG2, SCO1, SELENBP1, SELENOK, SEMA4D, SEMA7A, SERPINB6, SERPIND1, SERPINE1, SET, SFTPC, SFTPD, SGO1, SH2D5, SHC1, SHC3, SKAP2, SLAMF1, SLC11A1, SLC11A2, SLC15A1, SLC1A5, SLC25A38, SLC2A1, SLC31A2, SLC3A2, SLC46A3, SLC7A5, SMAD6, SMAGP, SMARCAL1, SMUG1, SOD3, SORT1, SP110, SPHK1, SPIB, SPN, SPOCK1, SPP1, ST13, STAP1, STRN4, STX19, SULT2B1, SYK, TCEA3, TERT, TESC, TFAM, TFRC, TGIF1, TIMP1, TLE1, TLE2, TLR4, TLR8, TMED10, TMEM11, TMEM163, TMPRSS11E, TNFRSF13C, TNFRSF14, TNFRSF19, TNFRSF1A, TNFRSF6B, TNFSF11, TNFSF13, TNS1, TP53INP2, TPSB2, TRIM17, TRIM2, TRIM28, TTC39C, TTK, TUBA4A, TUBB3, TWIST1, TXNRD1, TYMS, UBE2C, UBE2S, UBE4B, UHRF1, UPK1B, UQCR10, USP7, VDAC1, VDAC2, VEGFD, VIPR1, WDR4, WDR86, WFDC2, WNT2B, YARS2, YWHAG, YWHAZ, YY1AP1, ZAP70, ZBBX, ZIC5, ZNF516, ZNF540, ZNF671

Column: mmc2.xlsx-Table_6-Supplementary_Table_6_Candidate_genes_for_modelling
Genes (31): ALDOA, ALG3, ANXA2, CCT3, DKC1, GCLM, GTPBP4, HDGF, HMGA1, HSPD1, KRT18, KRT19, KRT8, LDHA, MGP, MRPL15, MTCH2, NME1, NOLC1, PIGR, PSMB4, RAN, RNASE1, S100A16, SELENBP1, SFN, SFTPB, SLC2A1, SNRPD1, SSBP1, TXN
